Source: Rummagene, which extracts columns of genes from supplementary tables. Genes are given as human symbols even where the study used another organism, and not in the table's order.

Genes (13): CDH9 PTPN3 HTR3B SHC3 RGS12 KAT2B ZNF17 DNA2 SNX19 MTCL2 ATP10A TTN PNKD
Column: Table3.XLSX-snp_merged_1000g_func_syn_sift-Supplementary_Table_3_Condidate_genes_for_whole_exome_sequencing

Paper: PMC11006971
